Gene lists read by software from the paper's tables and supplementary files (Rummagene). Names were converted to human gene symbols, whatever the organism studied; row order is not kept.

Genes (13): AKAP5 C12orf57 C2 C4A C6 C7 HMX1 NUCLEOLIN POLR3H PSMD1 RLN2 SUPT20H TBL1XR1
Column: ao9b04294.nxml--atoms
Caption: L are shown in Figure 20. The corresponding chemical shift values are presented in **Table 5**  Experimental and Theoretical 1H and 13C NMR Isotropic Chemical Shifts (with Respect to TMS) of Probe LH14H4H6H1H3H2H21H19C21C7C6C4C2C13C11C10C8C23C25S1N1

Paper: PMC7033979
